Paper: PMC9968941 (part 3 of 3)
Source: Rummagene, which extracts columns of genes from supplementary tables. Genes are given as human symbols even where the study used another organism, and not in the table's order.

Column: Table1.XLSX-Sheet1-Gene_Symbol_3
Caption: Click here for additional data file
Genes (271): A2M, ACHE, ACO1, ACP1, ADCYAP1, ADH1C, ADH5, ADM, ADORA2A, ADRB2, AGTR1, AKR1A1, AKR1B1, ALOX5, AMPD1, ANG, AOC3, APOH, ATP13A2, ATP2A2, ATXN2, BACE1, BAK1, BCHE, BCL2L1, BRCA1, CACNA1S, CACNB4, CALM3, CALR, CARS2, CASP1, CASP7, CCL3, CCL5, CD36, CD40, CD40LG, CD44, CDC42, CDK2, CDK5, CDKN2A, CHKB, CNR1, COL2A1, CPT1B, CRAT, CREBBP, CRHR1, CRYAA, CS, CSF1, CSF3, CTSD, CXCL12, CYB5R3, CYP11B2, CYP2C19, CYP2C9, DAO, DAPK1, DBH, DCTN1, DLD, DLST, DNM1L, DNMT1, DRD5, DUSP1, ECHS1, EEF1A1, EGR1, EHHADH, EIF2AK2, EIF4E, ELANE, ENG, ENO1, EPHA3, EPHX1, ERCC6, ERN1, ETS1, F3, FASLG, FGF2, FGFR1, FMO3, FN1, FUS, FXN, G3BP1, GCDH, GCLC, GLRX, GLRX2, GLUD2, GLUL, GNAS, GPT, GPX2, GPX4, GPX7, GSK3B, GSTA1, GSTA4, GSTM2, GSTM3, GSTO1, GSTO2, H2AC18, H6PD, HCRT, HFE, HLA-DRA, HLA-DRB1, HMOX2, HNRNPA1, HSD17B4, HSP90B1, HSPA9, HTR1A, HTR2C, HTR3A, HTT, IAPP, IDH1, IDH2, IGF2R, IL17A, IL18, IL1R1, IL1RN, IL4, IREB2, ITGAM, ITGB1, ITPR1, JAK2, KCNH2, KCNJ5, KRAS, KRIT1, LAMP2, MAP2, MAP2K1, MAP2K3, MAP2K4, MAPKAPK3, MECP2, MET, MGST1, MIF, MMP1, MRPS16, MRPS22, MT-CO2, MT-ND2, MT-ND5, MTHFR, MTRFR, MYC, NAGS, NCF1, NDUFAF2, NDUFV2, NEFH, NFE2L1, NFKBIA, NGB, NOTCH1, NPM1, NPPA, NPPB, NR3C2, NR4A2, OGDH, OPA1, OPRM1, OSER1, OSGIN2, OXR1, OXT, P4HB, PAH, PGD, PIK3R1, PLA2G6, PLA2G7, PLAU, PNPT1, POMC, PON3, POR, PPIF, PRDX4, PRKCA, PRKCB, PRKCD, PRKD1, PRKG1, PRODH, PTEN, PTGS1, PTK2, PTK2B, PTPN11, PTPN22, PXN, RAC2, REN, REST, S100A8, S100B, SCN2A, SCN4A, SDHAF1, SDHC, SERPINA1, SERPINA3, SESN2, SGCB, SIGMAR1, SIRT2, SIRT3, SLC18A3, SLC1A2, SLC25A13, SLC25A3, SLC5A7, SMAD3, SNCAIP, SNTA1, SST, STAT1, SUOX, SYK, TAC1, TECRL, TF, TFAM, TFRC, TGFB2, TGFB3, TGFBR1, TGFBR2, TIMP1, TNFRSF1B, TOR1A, TPH1, TREM2, TREX1, TRMT10C, TRPV1, TSC2, TSFM, TSPO, TTN, TTR, TUFM, TXNIP, TXNRD2, UBE2L3, UCHL1, UCP2, UCP3, UGT1A1, VARS2, VDAC1, VIP

Column: Table1.XLSX-Sheet1-Gene_Symbol_4
Caption: Click here for additional data file
Genes (276): AARS2, ABCD1, ABL1, ACAD9, ACADL, ACADM, ACADS, ACADVL, ACE, ACOX1, ADIPOQ, AGER, AGT, AIFM1, AKT1, ALB, ALDH2, ANXA5, APEX1, APOA1, APOE, APP, ARG1, ASS1, ATF4, ATF6, ATM, ATP5F1A, BAX, BCL2, BDNF, BLVRB, BMP6, C1QBP, C9orf72, CACNA1C, CALCA, CALM1, CASP3, CASP8, CASP9, CASQ2, CAT, CAV1, CAV3, CCL2, CCND1, CDKN1A, CDKN3, CHAT, CLU, COMT, COX5A, CP, CPT1A, CPT2, CREB1, CRH, CRP, CRYAB, CTLA4, CTNNB1, CXCL8, CYBA, CYBB, CYCS, CYGB, CYP1A1, CYP1A2, CYP1B1, CYP2D6, CYP2E1, CYP3A4, DDIT3, DRD2, EDN1, EGF, EGFR, EIF2AK3, EIF2S1, ELAC2, EPO, ESR1, ETFA, ETFB, ETFDH, F2, FARS2, FAS, FOS, FOXO1, FOXO3, G6PD, GAPDH, GBA1, GCH1, GDNF, GFAP, GFM1, GGT1, GPX1, GPX3, GSR, GSTM1, GSTP1, GSTT1, GTPBP3, HADH, HADHA, HADHB, HBB, HBG2, HIF1A, HMGB1, HMOX1, HP, HRAS, HSF1, HSP90AA1, HSPA1A, HSPA4, HSPA5, HSPA8, HSPB1, HSPD1, HTR2A, HTRA2, ICAM1, IFNG, IGF1, IL10, IL13, IL1A, IL1B, IL2, IL6, INS, JUN, KDR, KEAP1, KNG1, LDLR, LEP, LMNA, LOX, LRRK2, MAOA, MAOB, MAP3K5, MAPK1, MAPK10, MAPK14, MAPK3, MAPK8, MAPK9, MAPKAPK2, MAPT, MB, MDM2, MMP2, MMP9, MPO, MSRA, MSRB1, MSRB2, MT-ATP6, MT-CO1, MT-CYB, MT-ND1, MTO1, MTOR, MYH7, NCF2, NDUFA12, NDUFB8, NDUFS3, NDUFS4, NDUFV1, NFE2L2, NFKB1, NGF, NOS1, NOS1AP, NOS2, NOS3, NOX1, NOX4, NPY, NQO1, NR3C1, NUDT1, OGG1, OLR1, OSGIN1, OXSR1, PARK7, PARP1, PC, PDE5A, PDHA1, PIK3CA, PIK3CG, PINK1, POLG, PON1, PON2, PPARA, PPARG, PPARGC1A, PRDX1, PRDX2, PRDX3, PRDX5, PRDX6, PRKAA1, PRKAA2, PRKN, PRL, PRNP, PSEN1, PTGS2, RAC1, RHOA, RPS27A, RYR1, RYR2, SCN5A, SDHA, SDHB, SDHD, SELE, SELENON, SELP, SERPINE1, SHC1, SIRT1, SLC1A3, SLC22A5, SLC25A20, SLC25A4, SLC2A1, SLC6A3, SLC6A4, SNAP25, SNCA, SOD1, SOD2, SOD3, SP1, SPP1, SQSTM1, SRC, STAT3, TARDBP, TERT, TGFB1, TH, THBD, TLR2, TLR4, TNF, TNFRSF1A, TP53, TPO, TRDN, TRPM2, TXN, TXN2, TXNRD1, TYR, VCAM1, VCP, VEGFA, VWF, XBP1, XDH

Column: Table3.XLSX-Sheet1-gene
Caption: Click here for additional data file
Genes (386): A2M, ABCB1, ABCC1, ABCC2, ABCC8, ABCG2, ACADM, ACADS, ACE, ACO2, ACOX1, ADA, ADH1C, ADIPOQ, ADRB1, ADRB2, AGRN, AGT, AGTR1, AIF1, AKAP9, ALB, ALDH1A1, AMPD1, ANGPT1, ANGPT2, ANK2, AOC3, AOX1, APOA1, APOB, APOH, AQP1, AR, AREG, ASPA, AURKA, B2M, BACH2, BBC3, BCHE, BCL2, BCL2L1, BDKRB2, BDNF, BIRC5, BLK, BMP2, BMP4, BMP6, BRCA1, BRCA2, CACNA1A, CACNA1C, CACNA2D1, CALB1, CALB2, CALCA, CAMK4, CAPN2, CARS2, CASP7, CASQ2, CAV1, CCL11, CCL5, CCNA2, CCNB1, CCND1, CCNF, CCR7, CD36, CD40LG, CD44, CD46, CD55, CD69, CD79A, CDC25C, CDK1, CDK2, CDK4, CDKN1A, CDKN2A, CDKN2B, CDKN3, CEBPB, CFH, CFI, CHEK1, CHGA, CLU, CNR1, COL2A1, COMT, CP, CPQ, CPT1A, CPT2, CR1, CR2, CRP, CRYAB, CSF3, CTLA4, CTSG, CX3CR1, CXCL1, CXCL12, CXCL2, CXCL8, CYP2D6, CYP2E1, CYP3A4, CYP4F2, DAO, DES, DMD, DMPK, DRD2, DRD4, DRD5, DUSP1, E2F1, ECE1, EDNRA, EDNRB, EHHADH, EIF4EBP1, ENC1, EPAS1, EPHA3, EPHA4, EPHX2, ETFDH, EZH2, F2, F5, F8, FABP1, FANCD2, FAS, FASN, FCGR2B, FCGR3A, FGF2, FGF7, FGFR1, FKBP1B, FKBP5, FMO1, FMO2, FMO3, FMO4, FOXJ1, FOXM1, FOXP3, GAD1, GAL, GAP43, GDF15, GDNF, GLA, GLS2, GP1BA, GPT, GPX2, GPX3, GRIN2A, GRIN2B, GSN, GSTA1, GSTA2, GSTM1, GSTM2, GSTM5, GSTP1, GTPBP3, GZMB, H2AX, HAMP, HBB, HDAC9, HK2, HMOX1, HP, HPX, HSP90AB1, HSPA6, HSPB2, HSPD1, HTR3A, IGF1, IGF2, IGF2BP1, IL10, IL11, IL16, IL1A, IL1B, IL1RN, IL23A, IL6R, IRAK1, ITGA2, ITGAL, ITGB3, ITPR1, JAZF1, KCNJ5, KCNMA1, KCNQ1, KCNT1, KIT, KL, KLF4, LCN2, LEP, LGALS3, LOX, LPO, LRRK2, LTF, MAOA, MAOB, MAP2, MAPK10, MAPT, MB, MET, MIF, MKI67, MMP1, MMP13, MMP14, MMP3, MMP7, MMP8, MMP9, MSRB3, MUC5AC, MYC, MYLK, NAT2, NCAM1, NCF1, NDRG1, NEFH, NEFL, NGB, NGFR, NME1, NOD2, NOS1, NOX4, NPY, NQO1, NR1H4, NR3C1, NR3C2, NRG1, NTHL1, NUDT1, ODC1, OLR1, OPRD1, OSM, OTC, OXTR, PAH, PCNA, PDE5A, PDIA2, PENK, PF4, PGAM5, PIK3CG, PINK1, PLAU, PLCG1, PLD1, PLG, PNPT1, PPARGC1A, PRDX4, PRDX6, PRKAA2, PRKCB, PRKCG, PRKG1, PRKN, PRNP, PRPH, PTGIS, PTGS1, PTK2B, PTPRC, PTX3, PYCR1, PYGM, RBP4, RCAN1, REN, RHOD, RNF112, RPS6KA5, RYR1, RYR3, S100A9, S100B, SCARA3, SCARB1, SCN4A, SCN4B, SCP2, SDHD, SELENOP, SELL, SERPINE1, SERPINH1, SESN2, SFTPB, SGK1, SIGMAR1, SLC11A2, SLC18A2, SLC1A1, SLC22A5, SLC25A20, SLC25A27, SLC2A1, SLC2A4, SLC5A7, SLC7A1, SLC7A11, SLC8A1, SMPD1, SNAP25, SNCA, SNCAIP, SOD3, SORD, SOX2, SPARC, SPP1, SST, SYP, TACR1, TEK, TERT, TF, TH, TIMP1, TLR3, TLR7, TMEM161A, TNFRSF10B, TNFRSF11B, TNFSF10, TNFSF11, TNFSF4, TP53INP1, TP73, TPH1, TPM1, TPO, TRAP1, TREM2, TRPA1, TRPM2, TRPV4, TTN, TTR, TXNIP, TYRP1, UCHL1, UCN, UGT1A1, VCL, VDR, VEGFA, VIP, VIPR1, VNN1, VTN, XDH
